Paper: PMC4767470
Source: Rummagene, which extracts columns of genes from supplementary tables. Genes are given as human symbols even where the study used another organism, and not in the table's order.

Column: oncotarget-06-42781-s002.xlsx-Sheet1-Targets
Caption: were differently expressed in 57 paired lung adenocarcinoma tissues from TCGA (P < 0.05, **Supplementary Table S5**)
Genes (571): ABCC4 ACTR2 ADH5 AGL AGO4 AGRN AGTR1 AIFM1 AIMP1 AKR7A2 ALDH1A2 ALDH3A2 ANAPC16 ANKFY1 ANPEP ANXA2 APC ARFIP1 ARFIP2 ARGLU1 ARL15 ARL6IP5 ARL8B ARMC2 ARPC3 ASB6 ASNS ASPH ATAD2 ATL2 ATP13A1 ATP6V1C1 ATPAF1 AURKA AURKB AXL B4GALT1 BACH1 BAG5 BCL6 BCL7C BCORL1 BET1 BPNT2 BRI3BP BRPF3 BUD31 C3orf18 CAB39L CALU CARD10 CARD11 CARS1 CAT CBFB CCDC137 CCDC82 CCL2 CCN1 CCR9 CCT2 CD36 CD68 CD81 CDC42BPB CDC73 CDH13 CDH2 CDH6 CDK2 CDK4 CDK5 CDK5RAP3 CDKN2A CEBPB CEP41 CEP55 CFL2 CHAF1A CHAF1B CHD9 CHRAC1 CHTOP CIAO1 CIAPIN1 CISD2 CKAP5 CLDN1 CLGN CLIC4 CLINT1 CLTC CMSS1 CNNM3 CNOT12 CNOT9 COG2 COPS3 CORO1B CPD CPT1A CRAT CSE1L CSNK1A1 CSNK1A1L CTLA4 CTNNB1 CTNNBL1 CTSA CUL4B CUTA CUX1 CXCL8 CYB5A CYP2U1 CYP51A1 DBN1 DCAF7 DCUN1D2 DDB2 DDRGK1 DDX10 DDX17 DEGS1 DEK DHCR24 DHX40 DIPK2A DMD DNAAF5 DNAJB1 DNAJC2 DNMT1 DOCK4 DPP7 DR1 DRAP1 DSG2 DYNC2H1 E2F2 ECI1 EDEM3 EDN1 EEF1A2 EEF1E1 EHD1 EIF2B2 EIF2B5 EIF3A EIF3C EIF3CL EIF3E EIF3J EIF4A1 EIF4E2 EML4 EOGT EPB41L2 EPRS1 ERBIN ERG28 ERGIC1 ERI1 ETS1 EXOC3 EXOSC2 F2 F5 FADD FAM120A FAM177A1 FAM199X FAM3C FAM91A1 FAR1 FASTKD1 FDFT1 FGF2 FGF7 FIP1L1 FKBP3 FLI1 FLNA FLNB FLT1 FMNL2 FMNL3 FNDC3B FOXO3 FUBP1 FUBP3 GABARAPL1 GAPVD1 GAR1 GCFC2 GCLC GEMIN5 GHITM GLG1 GLIPR1 GLIPR2 GMPPA GMPS GNAS GNB4 GNL3L GNPNAT1 GOLPH3 GOLT1B GPM6B GPT2 GRPEL1 HAL HAX1 HBP1 HDHD5 HERC4 HK2 HNRNPA3 HSD17B12 HSPA4L ICAM1 IER3IP1 IFNGR1 IFT25 IKBIP IKBKE IL6 INA INPP5F INTS4 INTS7 INTS8 IRAK3 ITGB4 ITGB5 JADE1 JARID2 JUN JUNB JUP KANK2 KBTBD2 KDM1A KDM3A KIF14 KIF22 KLHL5 KRAS KRT6B KRT80 L2HGDH LARS1 LAT2 LCLAT1 LCORL LDOC1 LNPK LNX2 LONP2 LPGAT1 LPL LRIF1 LRRC59 LRRC8D LTN1 LUC7L2 LUC7L3 LUZP1 LY6K MACROH2A1 MAFB MAN1A2 MAP3K10 MAP3K14 MARCKS MASTL MAT2B MAVS MBNL3 MCAM MCM8 MECP2 MECR MED13L MEF2A MEIS1 MEST MET METAP2 MFF MIA2 MITF MLH1 MMS22L MMUT MORC3 MOSPD2 MOV10 MPZL1 MRPL16 MRPL18 MRPS27 MRPS34 MRS2 MSH2 MSH6 MSI2 MTAP MTARC2 MTHFD2 MTNAP1 MTREX MUS81 MYBL1 MYD88 MYLK MYO19 MYO1D MYO1E MYO6 NAA25 NAA50 NARS1 NASP NCAPD2 NCAPG NCKAP1 NDUFAF2 NES NEU1 NFATC2IP NHERF2 NMD3 NOB1 NOLC1 NR3C1 NSMCE3 NSUN5 NT5E NUCKS1 NUP155 NUP42 NUP62 OBSCN OGFOD1 OLR1 OSBPL10 OTULIN OVCA2 OXCT1 OXNAD1 P3H3 PACSIN2 PALD1 PALS1 PAPOLA PAXX PBRM1 PCCB PCDH9 PCK2 PCYOX1 PDAP1 PDCD4 PDK1 PDLIM5 PEBP1 PFDN4 PHC2 PHF14 PHF6 PICALM PISD PKIA PLAUR PLK1 PLS1 PLXND1 PNPT1 PODXL POGLUT2 POGLUT3 POLE3 POLR1B POLR1G PPAT PPFIBP1 PPL PPM1G PRAF2 PRKAR1A PRKDC PRSS21 PSAT1 PSIP1 PSME3 PSME4 PSMG1 PSPH PTMS PUS7 QPCTL RAB11FIP2 RAB14 RAB27B RAB2A RAB34 RAB6A RAB6C RAC1 RAD1 RAD23B RAI14 RAP1B RAPGEF2 RARS1 RBAK RBM42 RCN2 RCOR1 RETSAT RHEB RHOA RIF1 RING1 RNF2 RO60 RP2 RPL39 RPRD1A RRAGA RREB1 RRM2 RSF1 RUNX2 S100A11 SACM1L SAP30L SCAMP1 SCD SDCBP SECISBP2 SELE SGPL1 SH3BP4 SKI SLC12A4 SLC1A5 SLC25A40 SLC27A2 SLC30A1 SLC30A7 SLC33A1 SLC35F2 SLC38A1 SLC38A5 SLC39A10 SLC39A14 SLC7A1 SLC7A11 SMAD1 SMAD4 SMAD5 SMARCA4 SMARCD2 SMARCE1 SNAP23 SNTB2 SNX6 SPCS1 SPECC1 SPI1 SPIN1 SRPK2 SRSF2 SSX2IP STAT3 STK24 STRBP STRN STXBP2 SUPT5H SUZ12 SYNE2 TAF5L TBC1D14 TBC1D8B TBCA TCEA1 TFCP2 TFPI TGM2 TICAM2 TIMM13 TIMM8A TJP1 TLE4 TM6SF1 TMBIM6 TMEM167A TMEM33 TMEM41A TMOD3 TMT1A TMTC3 TMX3 TNFRSF10A TNPO1 TOMM20 TOMM34 TP53INP1 TPBG TPD52 TPRKB TRAK1 TRIM24 TRIM32 TRIO TRIP13 TRMT1 TSLIG3B TSPAN14 TWF1 TXNDC12 TXNRD1 TYSND1 UAP1 UBA2 UBE2D2 UBE2D3 UBE2H UBE2J1 UBE2J2 UBQLN2 UBR4 UBTD2 UCK2 UFL1 UGDH UGT8 UTP14C VAMP3 VANGL1 VAV2 VBP1 VCAM1 VEZF1 VPS35L VPS36 VPS4B WBP1L WEE1 WWC1 XAF1 XPC XPO1 YARS1 YBX3 YWHAZ ZC2HC1C ZIC3 ZKSCAN5 ZNF207 ZNF248 ZNF254 ZNF273 ZNF28 ZNF384 ZNF493 ZNRD2
